Source: Rummagene, which extracts columns of genes from supplementary tables. Genes are given as human symbols even where the study used another organism, and not in the table's order.

Genes (2179): AADAC, AADAT, AASDHPPT, ABCA13, ABCB1, ABCB5, ABCC12, ABCC4, ABHD5, ABI3BP, ABRA, ACBD4, ACBD6, ACER2, ACKR1, ACKR3, ACMSD, ACO1, ACOT1, ACOT12, ACP6, ACSS3, ACTR3B, ACTRT3, ACVR1, ACVR1C, ACVR2A, ADAM12, ADAM19, ADAM2, ADAM23, ADAM29, ADAM9, ADAMTS1, ADAMTS12, ADAMTS16, ADAMTS17, ADAMTS19, ADAMTS2, ADAMTS20, ADAMTS3, ADAMTS5, ADAMTS6, ADAMTS9, ADAMTSL1, ADAMTSL3, ADARB2, ADCY2, ADCY8, ADCYAP1, ADGRA3, ADGRB3, ADGRG6, ADGRG7, ADGRL2, ADGRL3, ADGRL4, ADGRV1, ADIPOQ, ADM, ADO, ADPRH, ADRA2A, ADRB3, AEBP2, AFAP1, AFAP1L2, AGA, AGBL1, AGK, AGPAT4, AGTPBP1, AGTR1, AHCTF1, AIMP1, AJAP1, AK5, AKAIN1, AKAP10, AKIRIN2, AKR1B1, AKR1D1, AKR1E2, AKT1, AKT3, ALB, ALCAM, ALDH18A1, ALDOA, ALDOB, ALG10, ALG10B, ALKAL1, ALKAL2, ALPI, ALX1, AMER2, AMMECR1L, AMY1A, AMY1C, ANGEL2, ANGPT1, ANKHD1, ANKRD1, ANKRD30A, ANKRD30B, ANKRD30BL, ANKRD36C, ANKRD50, ANKRD53, ANKRD7, ANKUB1, ANO3, ANO4, ANO5, ANO6, ANXA1, AOAH, AP5M1, APBA2, APBB1IP, APC, APCDD1, API5, APOBEC1, ARAP2, ARB2A, AREG, ARGLU1, ARHGAP15, ARHGAP17, ARHGAP18, ARHGAP20, ARHGAP42, ARHGEF26, ARHGEF28, ARID1A, ARID1B, ARK2C, ARL4A, ARL5B, ARL6, ARL6IP6, ARMC1, ARMH4, ARPP21, ARRDC3, ARRDC4, ASB1, ASB18, ASB2, ASIC2, ASPH, ASTN1, ASTN2, ASXL2, ASXL3, ATAD2B, ATG16L1, ATIC, ATM, ATMIN, ATP10A, ATP13A5, ATP1B3, ATP5MC3, ATP8A2, ATPSCKMT, ATXN7L3B, AUTS2, AZIN1, B3GALT1, B3GALT2, B3GAT2, BABAM2, BACH2, BARHL2, BARX1, BASP1, BBS12, BBS7, BBS9, BCAM, BCAN, BCHE, BCKDHB, BCL11A, BCL9, BEND5, BET1, BHLHE22, BICC1, BLID, BMP2, BMP3, BMP4, BMPER, BNC1, BNC2, BOD1L1, BPNT2, BRAF, BRINP1, BRINP2, BRINP3, BRMS1L, BTAF1, BTBD3, BTBD9, BUD13, C11orf58, C11orf87, C12orf56, C14orf39, C16orf46, C19orf81, C1GALT1, C1orf159, C1orf174, C1orf185, C1orf21, C22orf42, C2CD5, C3orf38, C4orf33, C6orf118, C7orf25, C7orf33, C8orf48, C9orf57, CA10, CA8, CAAP1, CABP1, CACNA1E, CACNA2D1, CACNA2D3, CACNB2, CACNG2, CACNG3, CADM1, CADM2, CALB1, CALCR, CALCRL, CALD1, CALN1, CAMK1D, CAMK1G, CAMTA1, CAND1, CATSPERE, CAVIN2, CAVIN4, CBLN1, CBLN2, CBLN4, CCDC107, CCDC172, CCDC175, CCDC179, CCDC180, CCDC198, CCDC39, CCDC54, CCDC60, CCDC85A, CCDC90B, CCN1, CCN4, CCNG1, CCNH, CCNL1, CCSER2, CD109, CD163L1, CD1A, CD1E, CD46, CD83, CD96, CDC123, CDC20B, CDC25A, CDCA2, CDCA7L, CDH10, CDH11, CDH12, CDH13, CDH17, CDH18, CDH19, CDH2, CDH20, CDH4, CDH5, CDH6, CDH7, CDH8, CDH9, CDIN1, CDKN2A, CDKN2D, CDYL, CDYL2, CELF2, CELF4, CENPC, CENPW, CEP112, CEP126, CEP57, CEP76, CETN3, CFAP20DC, CFAP263, CFAP299, CFAP418, CFAP58, CFAP90, CFH, CFHR4, CFHR5, CGA, CGRRF1, CHAC2, CHD1, CHD6, CHD8, CHD9, CHL1, CHMP1B, CHORDC1, CHRM1, CHRM2, CHRM3, CHRNA1, CHRNA4, CHRNA7, CHST11, CHST12, CHST9, CHSY3, CIBAR1, CIDEA, CIMIP5, CITED2, CLASP2, CLCA4, CLDN11, CLDN17, CLEC2L, CLEC3A, CLEC5A, CLINT1, CLNK, CLSTN2, CLTB, CLVS2, CMAS, CMPK2, CNBD1, CNGB1, CNOT11, CNOT2, CNR1, CNTLN, CNTN1, CNTN2, CNTN3, CNTN4, CNTN5, CNTN6, CNTNAP2, CNTNAP5, COBL, COBLL1, COG6, COL11A1, COL19A1, COL21A1, COL22A1, COL25A1, COL4A4, COL5A2, COL8A1, COMMD8, COMMD9, COP1, COPRS, COX18, COX7B2, COX7C, COXFA4, CPA6, CPEB2, CPLX1, CPNE8, CPQ, CPS1, CPXM1, CRB1, CRBN, CREB1, CREB3L2, CREB5, CREG1, CRIM1, CRISP1, CRISPLD1, CRNN, CROCC, CRPPA, CRY1, CRYBB3, CRYZL1, CSMD1, CSMD3, CSNK1A1L, CSNK1G3, CST1, CSTF2T, CTDP1, CTH, CTNNA2, CTNNA3, CTNNB1, CTNND2, CTSC, CTSO, CTSV, CTTNBP2, CUBN, CUL3, CWC22, CXCL14, CXCL17, CXCR4, CXXC4, CYB5R4, CYBRD1, CYLC2, CYLD, CYP17A1, CYP20A1, CYP2C9, CYP2E1, CYP2R1, CYP3A7, CYP7B1, CYRIA, CYRIB, CYSLTR2, CYYR1, DAB1, DAB2, DAB2IP, DAO, DAOA, DAP, DBF4, DCAF4L2, DCBLD1, DCBLD2, DCC, DCDC1, DCDC2C, DCLK1, DCLK2, DCLK3, DCSTAMP, DCT, DCTD, DDI1, DDIT4L, DDX10, DDX18, DEAF1, DEFA3, DEFB112, DEFB116, DENND1A, DENND1B, DENND5B, DEPDC1, DGKB, DGKI, DHRS7C, DHRS9, DHX35, DIAPH3, DIO2, DIPK2A, DIS3L, DIS3L2, DISP3, DKK1, DKK2, DLC1, DLG2, DLGAP1, DLGAP2, DLL1, DLX2, DLX6, DMAC1, DMRT2, DMRTA1, DMXL2, DNAH11, DNAH5, DNAJB14, DNAJB9, DNAJC1, DNAJC16, DNAJC19, DNAJC3, DNASE2B, DNM3, DOCK1, DOCK4, DOK5, DOK6, DPP10, DPP6, DPPA4, DPY19L1, DPYD, DPYS, DPYSL3, DRD1, DSC3, DSCAM, DSEL, DST, DTHD1, DTWD2, DUSP10, DUSP26, DYNAP, DYNC1I1, DYNC2H1, DYNC2LI1, DZANK1, EBF1, ECHDC3, EDIL3, EFHB, EFNA5, EFR3A, EGF, EGFR, EGLN3, EIF1B, EIF3D, EIF3E, EIF3H, EIF4G2, EIPR1, ELAVL2, ELMO1, ELSPBP1, EMB, EMC2, EML5, EN1, ENC1, ENDOV, EPB41L5, EPHA3, EPHA4, EPHA5, EPHA6, EPHA7, EPHB1, ERBB2, ERBB3, ERBB4, ERC2, ERCC4, ERICH1, ERICH3, ERMARD, ESRRG, ETAA1, ETNK1, ETNPPL, ETS1, ETS2, ETV1, ETV3, EVC2, EXOC4, EYA4, EYS, F2RL3, FAM124A, FAM133B, FAM135B, FAM13C, FAM174A, FAM181B, FAM20B, FAM241A, FAM241B, FAM86B2, FAN1, FANCC, FANCL, FAR2, FASLG, FAT3, FAT4, FAXC, FBN2, FBXL7, FBXO11, FBXO15, FBXO3, FBXO33, FBXO4, FBXO5, FBXW7, FCF1, FCGR3A, FCRL5, FCRLA, FER, FER1L6, FERD3L, FGF10, FGF12, FGF14, FGF20, FGF8, FGF9, FGFR2, FGFR3, FHIT, FIGN, FIP1L1, FLRT2, FLRT3, FMN2, FNDC3A, FNTA, FOLH1, FOXA1, FOXA2, FOXB1, FOXD3, FOXG1, FOXK1, FOXP1, FOXP2, FPR3, FREM2, FREM3, FRG1, FRG2B, FRG2C, FRK, FRMD5, FSCB, FSHR, FSIP2, FSTL5, FTMT, FUT8, FUT9, FYB2, FZD1, FZD10, GABRA5, GABRB1, GABRB2, GABRB3, GABRG1, GABRG2, GABRG3, GADL1, GALC, GALNT13, GALNT17, GALNT7, GALNTL6, GALR1, GAP43, GAPVD1, GAREM1, GARIN1B, GAS1, GASK1B, GATA3, GBE1, GCA, GCFC2, GDAP1, GDF6, GFI1, GFRA1, GFRAL, GGA3, GGACT, GGH, GGTLC1, GHITM, GHR, GHRL, GIN1, GJD4, GK2, GLCE, GLI3, GLIPR1L1, GLRX3, GLT1D1, GLYATL1, GLYATL2, GMNC, GNAI1, GNAL, GNAS, GNG11, GNG2, GNPDA2, GOLGA6D, GOLGA6L6, GOLIM4, GPAM, GPATCH2, GPC5, GPC6, GPHN, GPM6A, GPR12, GPR141, GPR149, GPR151, GPR37, GPRC5B, GRAMD1B, GRB14, GREM1, GREM2, GRHL2, GRIA1, GRIA2, GRID1, GRID2, GRIK1, GRIK2, GRIK4, GRIN2A, GRIN2B, GRIN3A, GRIP1, GRM1, GRM3, GRM5, GRM7, GRM8, GRXCR1, GSAP, GSC, GSDMC, GUCA1C, GUCY1A1, GUCY1A2, GXYLT1, GYPB, GYPC, GYPE, H2AJ, H3-3B, H3C2, HAAO, HACE1, HAO1, HAO2, HAPLN1, HAPSTR1, HCK, HCN1, HCRTR2, HDGFL1, HDIP1, HECA, HECTD1, HECW1, HEG1, HELB, HEMK2, HERPUD2, HES1, HEY2, HFM1, HGSNAT, HHIP, HHIPL2, HIGD1A, HINT1, HLX, HMGB4, HMGCLL1, HMHB1, HNF4G, HNMT, HNRNPCL1, HNRNPU, HOPX, HOXD8, HPX, HRH2, HRH4, HRK, HS3ST1, HS3ST3B1, HS3ST4, HS3ST5, HS6ST1, HSBP1, HSD11B1, HSF2, HSPD1, HTR1A, HTR1B, HTR1E, HTR2A, HTR7, HTT, ICE1, ID4, IDH1, IER5L, IFI44, IFI6, IFNL3, IFNW1, IFT70A, IFTAP, IGDCC3, IGFBP7, IGLL5, IGSF11, IKBKB, IKZF2, IL12A, IL17B, IL23R, IL5RA, IL6R, IL7, IMMP2L, IMPG1, INHBA, INPP4B, INTU, IPMK, IPO5, IPO8, IQCE, IQCF3, IQCJ-SCHIP1, IQGAP1, IQGAP2, IRAG2, IRAK1BP1, IRS2, IRX1, IRX2, IRX4, IRX6, ISL1, ISX, ITGA3, ITGA8, ITGBL1, ITIH2, ITPR3, IVL, IZUMO3, JAG1, JPH2, JRKL, KATNBL1, KAZN, KBTBD8, KCNA4, KCNB2, KCNC2, KCND2, KCNF1, KCNG1, KCNH1, KCNH3, KCNH5, KCNH7, KCNH8, KCNIP4, KCNJ15, KCNJ3, KCNK2, KCNK9, KCNMA1, KCNMB2, KCNN2, KCNN3, KCNQ3, KCNQ5, KCNT2, KCNU1, KCNV1, KCTD12, KCTD15, KCTD16, KCTD21, KCTD3, KCTD8, KDM8, KHDRBS2, KHDRBS3, KHNYN, KIAA0825, KIF16B, KIF18A, KIF20B, KIF2B, KIF4B, KIF5C, KIF6, KIFAP3, KIRREL3, KITLG, KLF10, KLF12, KLF14, KLF5, KLF7, KLF9, KLHL1, KLHL14, KLHL21, KLRF1, KMT2C, KMT2E, KPNA1, KRAS, KRIT1, KRTAP19-6, KRTAP19-8, KRTAP21-1, KRTAP21-3, KRTAP24-1, KRTAP25-1, KRTAP4-6, KRTAP5-11, KRTAP8-1, KY, L3MBTL4, LAMTOR5, LASP1, LBR, LCE1E, LCE5A, LCLAT1, LCORL, LDAH, LDB2, LDHB, LEF1, LEP, LEPR, LEPROTL1, LETM2, LHCGR, LHFPL3, LHFPL6, LHX8, LIFR, LIN7A, LINGO2, LIPI, LLGL1, LLPH, LMBRD1, LMCD1, LMO1, LMO3, LMOD3, LMX1A, LNPK, LONRF1, LOXHD1, LPA, LPCAT1, LRATD1, LRFN5, LRP12, LRP1B, LRRC18, LRRC3B, LRRC40, LRRC4C, LRRC53, LRRC7, LRRC70, LRRCC1, LRRIQ3, LRRK2, LRRN1, LRRN3, LRRN4, LRRTM1, LRRTM3, LRRTM4, LRTM1, LSAMP, LSM5, LSR, LTBP1, LTBP2, LUZP2, LY86, LYPD1, LYPD4, LYPD6, LYPD6B, LZTS1, MAB21L1, MACF1, MACROD2, MACROH2A2, MAD2L1, MAFB, MAGI1, MAGI2, MAGI3, MALRD1, MAMDC2, MAN1A1, MAN2A1, MANEA, MAP1LC3C, MAP2, MAP2K6, MAP3K4, MAP3K5, MAP3K7, MAP3K8, MAP4, MAPRE3, MARCKS, MAS1, MAST4, MAT2B, MATN1, MB21D2, MBD2, MBL2, MBTD1, MC2R, MC3R, MC4R, MCHR2, MCPH1, MCTP2, MDFIC, MDGA2, MDN1, MECOM, MED10, MEF2C, MEGF10, MEGF11, MEI4, MEOX1, METTL15, METTL21C, METTL25, METTL4, MEX3C, MGAT4C, MGAT5, MGMT, MGST3, MICU3, MINAR1, MINDY3, MISO1, MITF, MKI67, MLIP, MLXIPL, MLYCD, MME, MMP15, MMP16, MMS22L, MNDA, MOCS1, MON1B, MOXD1, MPP4, MPP7, MPPED2, MPZL1, MREG, MROH9, MRPL15, MRPL39, MRPL57, MRPS30, MSANTD4, MSC, MSR1, MSRA, MT1HL1, MTCH2, MTERF3, MTG2, MTMR2, MTMR6, MTNR1B, MTPAP, MTPN, MTRR, MTUS2, MTX2, MTX3, MUC19, MUC7, MXRA7, MYBPC1, MYCT1, MYF5, MYLK, MYO16, MYO1D, MYO3A, MYOM2, MYOZ2, MYT1L, N4BP2, NAALADL2, NAF1, NALCN, NALF1, NANOS1, NAT2, NAV3, NBEA, NBPF15, NCAM1, NCAM2, NCR1, NDFIP2, NDN, NDNF, NDST3, NDST4, NDUFA9, NDUFS4, NEBL, NECAB1, NEDD1, NEDD4L, NEFM, NEGR1, NEK10, NEK7, NELL1, NELL2, NETO1, NEUROD4, NEUROG3, NFATC1, NFE2L2, NFIA, NFIB, NFS1, NFYA, NID1, NIPBL, NKAIN2, NKAIN3, NKX2-8, NKX6-1, NLGN1, NLRP1, NMBR, NME8, NMNAT2, NMRK1, NMS, NMT2, NMUR2, NNMT, NNT, NOAZFP, NOL4, NOVA1, NOX4, NPAP1, NPAS2, NPAS3, NPBWR1, NPHP4, NPIPA8, NPM2, NPSR1, NPTX2, NPVF, NPY, NR2F1, NR4A2, NR4A3, NR5A2, NR6A1, NRAS, NRBF2, NRDC, NREP, NRF1, NRG1, NRG3, NRIP1, NRP1, NRSN1, NRXN1, NRXN3, NSD3, NSMCE3, NSUN3, NTF3, NTM, NTMT2, NTNG1, NTRK2, NTRK3, NUAK1, NUDT12, NUDT16, NUDT4, NUDT7, NUF2, NUP35, NUPR2, NWD2, NXPE2, NXPH1, NXPH2, NYAP2, NYNRIN, OBI1, OCA2, OGFRL1, OLFM3, OLFM4, OLIG3, ONECUT1, OOSP1, OPCML, OPRK1, OPRM1, OR10AG1, OR10J5, OR10T2, OR11H12, OR2AJ1, OR2G3, OR2J2, OR2K2, OR2L2, OR2L3, OR2L5, OR2L8, OR2M3, OR2M5, OR2T34, OR2T4, OR2T6, OR3A2, OR4A15, OR4A16, OR4A47, OR4A5, OR4C12, OR4C13, OR4C15, OR4C46, OR4C5, OR4K1, OR4K13, OR4K2, OR4M1, OR4N2, OR4N4, OR4S1, OR4S2, OR51M1, OR51V1, OR52E2, OR52E8, OR52M1, OR5AC2, OR5AK2, OR5AN1, OR5B3, OR5D13, OR5D16, OR5D18, OR5H2, OR5I1, OR5K3, OR5K4, OR5M9, OR5W2, OR6N2, OR6Q1, OR6Y1, OR8J3, OR8U3, OR9G4, OSBPL8, OSMR, OSR1, OSTF1, OSTN, OTOL1, OTOR, OTUD1, OTUD7A, OVCH1, OVCH2, OXCT1, OXR1, PABPC3, PABPC4L, PACRG, PACRGL, PAMR1, PAPOLA, PAPPA, PAPPA2, PAQR3, PARD3, PARD3B, PARP1, PARP8, PARVB, PATE4, PAWR, PAX1, PAX3, PAX5, PAX6, PBX1, PCDH10, PCDH15, PCDH17, PCDH18, PCDH20, PCDH7, PCDH9, PCDHB16, PCED1B, PCLO, PCNX1, PCP4, PDC, PDCD6IP, PDE1C, PDE2A, PDE3A, PDE5A, PDGFD, PDGFRL, PDHA2, PDZD8, PDZRN3, PDZRN4, PEG10, PEG3, PELI2, PELO, PENK, PEX2, PEX5L, PFDN4, PFKP, PGR, PHACTR3, PHF14, PHF3, PHLDB2, PHTF2, PHYHIPL, PI15, PIAS2, PID1, PIEZO2, PIGU, PIK3C3, PIK3CA, PIK3CB, PIK3R1, PINX1, PIP5K1B, PITPNB, PITRM1, PITX2, PKHD1, PKHD1L1, PKIA, PKN2, PLA2G1B, PLA2G4A, PLAAT5, PLAU, PLAUR, PLCB1, PLCL1, PLCL2, PLCXD3, PLD4, PLD5, PLEKHF2, PLEKHS1, PLK2, PLN, PLPP3, PLPP4, PLPPR1, PLPPR5, PLSCR2, PLSCR5, PLXDC2, PLXNA2, PLXNA4, PNLIP, POFUT3, POLD3, POLR1E, POLR1F, POM121L12, POSTN, POT1, POTEB, POTEH, POU1F1, POU2AF1, POU3F2, POU3F3, POU4F1, PPARGC1A, PPDPFL, PPFIA2, PPIAL4G, PPM1E, PPP1R3A, PPP1R3G, PPP2R1A, PPP2R2C, PPP2R3A, PPTC7, PRAC1, PRCC, PRDM14, PRDM5, PRDM9, PRDX6, PRELID3B, PREX2, PRF1, PRG4, PRICKLE1, PRIM2, PRKAR2A, PRKCB, PRKD1, PRKG1, PRL, PRMT6, PROKR2, PROM1, PROS1, PROX1, PROX2, PRR15, PRR16, PRR20A, PRR20E, PRR5, PRSS12, PRSS23, PRSS55, PRXL2A, PSAT1, PSMD8, PSMG1, PTBP2, PTBP3, PTCHD4, PTEN, PTER, PTGER3, PTGER4, PTH, PTHLH, PTN, PTPN11, PTPN13, PTPN3, PTPRC, PTPRD, PTPRK, PTPRM, PTPRN2, PTPRQ, PTPRT, PVRIG, PXDN, PXDNL, PYDC2, PYHIN1, QKI, QSER1, RAB11A, RAB11FIP2, RAB11FIP5, RAB27B, RAB28, RAB32, RAB38, RAB3GAP1, RAB6C, RABEP2, RABGAP1L, RAD21, RAD23B, RAD52, RAD54L2, RALB, RALYL, RANBP17, RAP1GDS1, RAPGEF1, RAPGEF2, RARRES1, RBFOX1, RBM11, RBM19, RBM44, RBMS3, RBPJ, RC3H1, RCHY1, RCN1, RDX, REEP3, REG1B, REG3G, RELL1, RELN, RERGL, RESF1, RFC2, RFC3, RFK, RFPL4B, RFTN1, RGPD4, RGS17, RGS18, RGS21, RGS7, RHAG, RHCG, RIMS1, RIMS2, RIOK2, RIPK2, RIPPLY2, RIT2, RND3, RNF113B, RNF144A, RNF144B, RNF152, RNF180, RNF20, RNF217, RNF34, RNF41, ROBO1, ROBO2, RORA, RORB, ROS1, RP1, RPH3A, RPIA, RPL10L, RPL39L, RPRM, RPS29, RRP15, RRS1, RSL24D1, RSPO3, RTF1, RUBCNL, RUMY1, RUNX1T1, RXFP2, RYR2, RYR3, S1PR1, SACK1D, SALL1, SALL3, SALL4, SAMD5, SATB1, SATB2, SAXO6, SCEL, SCFD2, SCHIP1, SCIN, SCN7A, SCN9A, SCTR, SCYL3, SDK1, SDR16C5, SEC23IP, SEC61G, SEC62, SEL1L, SELENOK, SEMA3A, SEMA3D, SEMA3E, SEMA4F, SEMA5A, SEMA5B, SEMA6A, SEMA6D, SENP5, SENP7, SEPHS1, SERPINB8, SERTM1, SETBP1, SF3B1, SF3B5, SFRP1, SFSWAP, SGCD, SGCG, SGCZ, SGIP1, SGMS2, SGO1, SH2D4B, SH2D6, SH3GL2, SH3YL1, SHC3, SHCBP1, SHISA9, SHOX2, SHTN1, SI, SIK2, SIM1, SIRPA, SIX2, SKAP1, SKIL, SKOR2, SLC10A2, SLC13A1, SLC14A2, SLC16A7, SLC18A2, SLC22A24, SLC24A3, SLC24A5, SLC25A13, SLC25A17, SLC25A2, SLC25A21, SLC25A24, SLC25A51, SLC26A5, SLC26A7, SLC27A6, SLC28A3, SLC29A4, SLC30A5, SLC30A6, SLC30A8, SLC34A2, SLC35B3, SLC35D1, SLC35F1, SLC35F4, SLC35G2, SLC38A8, SLC39A10, SLC39A12, SLC45A1, SLC4A10, SLC4A3, SLC5A8, SLC6A11, SLC6A15, SLC6A6, SLC7A1, SLC7A11, SLC8A1, SLC8A3, SLC9A9, SLCO1B1, SLCO1C1, SLCO2A1, SLCO4C1, SLCO5A1, SLCO6A1, SLFN12, SLFNL1, SLIT2, SLITRK1, SLITRK3, SLITRK5, SLITRK6, SMAD4, SMC2, SMIM17, SMIM21, SMIM23, SMIM3, SMIM30, SMLR1, SMO, SMYD2, SMYD3, SNAI2, SNAP25, SNCAIP, SNRPN, SNTG1, SNTG2, SNTN, SNURF, SNX16, SNX20, SNX7, SNX8, SOD2, SORCS1, SORCS3, SOX1, SOX11, SOX14, SOX21, SOX4, SOX5, SOX6, SP100, SP3, SP4, SPAG16, SPART, SPAST, SPATA31A1, SPATA31D1, SPATA31E1, SPATS1, SPDL1, SPHKAP, SPIDR, SPIN1, SPINDOC, SPIRE1, SPMIP3, SPMIP4, SPMIP7, SPOCK1, SPOCK3, SPOP, SPPL2A, SPRED2, SPRY2, SPTA1, SPTLC3, SRCAP, SRD5A3, SRGAP3, SRPK2, SSBP2, ST3GAL1, ST6GAL2, ST6GALNAC3, ST6GALNAC5, ST8SIA2, ST8SIA4, STAC, STARD3NL, STARD4, STEAP1, STH, STIM1, STIM2, STK24, STK32A, STK32B, STOX2, STPG2, STRIP2, STT3B, STXBP4, STXBP5, STXBP5L, STXBP6, STYK1, SUCLG1, SUCNR1, SUGCT, SULF1, SUN2, SUPT3H, SVIL, SYBU, SYCP2L, SYNCRIP, SYNDIG1, SYNE1, SYNPO2, SYT1, SYT10, SYT4, SYT9, TAC1, TACR1, TACR3, TAF1L, TAF3, TAFA1, TAFA2, TAFA4, TAFA5, TARS1, TAS2R1, TAS2R14, TAX1BP1, TBC1D12, TBC1D32, TBC1D5, TBC1D7, TBC1D9, TBL1XR1, TBX15, TBX18, TBX2, TBX20, TBX3, TBX5, TCERG1L, TCF21, TCF4, TCF7L2, TCFL5, TCIM, TDRD15, TDRD3, TDRD6, TECRL, TENM2, TENM3, TENM4, TENT5A, TERF1, TERT, TEX10, TEX47, TEX9, TFAP2B, TFAP2C, TFAP2D, TFEC, TFPI, TFPI2, TG, TGFA, TGFB2, TGFB3, TGFBR2, TGIF1, THEMIS, THG1L, THSD7A, THSD7B, THYN1, TINAG, TKTL2, TLE1, TLE4, TLL1, TLR4, TMC3, TMCO5A, TMEFF1, TMEFF2, TMEM107, TMEM114, TMEM116, TMEM131, TMEM132B, TMEM132C, TMEM132D, TMEM132E, TMEM135, TMEM144, TMEM17, TMEM18, TMEM182, TMEM192, TMEM200A, TMEM200B, TMEM200C, TMEM229A, TMEM232, TMEM244, TMEM26, TMEM38B, TMEM61, TMEM62, TMEM64, TMEM72, TMEM74, TMPRSS11A, TMPRSS11D, TMPRSS15, TMTC1, TMTC2, TMTC3, TMTC4, TMX3, TNFAIP3, TNFRSF9, TNFSF13B, TNFSF18, TNIK, TNPO1, TNR, TNS3, TOGARAM1, TOM1L1, TOPAZ1, TOX, TOX3, TP53, TP53TG3, TP53TG3B, TP53TG3D, TPGS2, TPK1, TPO, TPT1, TPTE, TPTE2, TRAF3IP3, TRAM1L1, TRAPPC6B, TRAPPC9, TRDN, TRHDE, TRHR, TRIB2, TRIM24, TRIM32, TRIM36, TRIM42, TRIM48, TRIM49B, TRIM64C, TRNP1, TRPA1, TRPC4, TRPC7, TRPM3, TRPM8, TRPS1, TSHZ1, TSHZ2, TSHZ3, TSLIG3A, TSN, TSPAN12, TSPAN14, TSPAN5, TSPAN8, TSPYL5, TTC14, TTC21B, TTC29, TTC39A, TTC8, TTLL1, TTLL7, TUBA3C, TUSC1, TUSC3, TUT4, TWF1, TWIST1, TWIST2, TXNL1, TYR, TYRP1, TYW1, TYW1B, TYW2, TYW3, U2AF1, UBAP1L, UBASH3B, UBE2D1, UBE2E2, UBE2E3, UBE3A, UBLCP1, UFM1, UGT3A1, ULK4, UNC13C, UNC5C, UNC5D, UNKL, UPK1B, UPK3A, UQCRFS1, USH2A, USP12, USP24, USP48, UST, VAV3, VAX2, VCAN, VDAC1, VEGFC, VGLL3, VIP, VKORC1L1, VPS13B, VPS8, VRK1, VRK2, VSTM2A, VSTM2B, VWA8, VWC2, VWC2L, VWDE, VXN, WASF3, WDFY3, WDR17, WDR20, WDR37, WDR49, WDR72, WDR74, WFS1, WLS, WNT2, WNT5A, WTAP, WWC1, XDH, XIRP2, XKR3, XKR4, XKR9, XPNPEP1, XPO4, XXYLT1, XYLT1, YAE1, YES1, YTHDF3, YY1, ZBBX, ZBTB11, ZBTB14, ZC3H11D, ZC3H12C, ZC3H18, ZCWPW2, ZEB1, ZEB2, ZFAND2B, ZFAT, ZFHX4, ZFP28, ZFP36L1, ZFP64, ZFPM2, ZHX2, ZIC1, ZIC4, ZIM2, ZKSCAN8, ZMAT3, ZMAT4, ZMYND11, ZNF143, ZNF254, ZNF267, ZNF28, ZNF326, ZNF331, ZNF33B, ZNF365, ZNF385D, ZNF407, ZNF43, ZNF438, ZNF461, ZNF479, ZNF480, ZNF484, ZNF492, ZNF507, ZNF518B, ZNF521, ZNF536, ZNF556, ZNF572, ZNF595, ZNF648, ZNF664, ZNF676, ZNF677, ZNF679, ZNF680, ZNF682, ZNF692, ZNF696, ZNF704, ZNF716, ZNF724, ZNF727, ZNF728, ZNF729, ZNF732, ZNF736, ZNF737, ZNF771, ZNF804A, ZNF804B, ZNF841, ZNF93, ZNF98, ZNF99, ZNHIT6, ZP1, ZP4, ZPBP, ZPLD1, ZRANB2, ZSCAN5B, ZWINT
Column: 41525_2021_197_MOESM2_ESM.xlsx-Supplementary_Data_1-Unnamed_5
Caption: both cases, we only include hotspots with a false discovery rate of less than **1**  Supplementary Data 1

Paper: PMC8119706
